Paper: PMC3604889
Source: Rummagene, which extracts columns of genes from supplementary tables. Genes are given as human symbols even where the study used another organism, and not in the table's order.

Column: v1.xml-Table_3-Gene_Name; v1.xml-Table_4-Population; v1.xml-Table_7-Population
Genes (15): COL4A1 COL4A3 FGF1 FN1 GNB3 IFNGR1 IGF1 IGF2 IL1B IL2 IL6R LTF NPR1 TIMP2 TNR

Column: v1.xml-Table_5-a_Maternal_DNA
Genes (26): AGT AGTR1 COL4A2 COL4A4 COL5A2 CRHR2 F3 HSPG2 HTR2A IL10 IL12B IL18 IL1B LTF MMP10 MMP16 OXTR REN SELE SERPINE1 TBXAS1 THBS4 THPO TIMP2 TLR2 VEGFC

Column: v1.xml-Table_6-Population
Genes (5): COL4A1 FGF1 IL2 IL6R LTF
